Paper: PMC13710858
Source: Rummagene, which extracts columns of genes from supplementary tables. Genes are given as human symbols even where the study used another organism, and not in the table's order.

Column: v1.xml-Table_1-Gene
Genes (6): PRKAA1, PRKAA2, PRKAB1, PRKAB2, PRKAG1, PRKAG3
